Paper: PMC10628033
Source: Rummagene, which extracts columns of genes from supplementary tables. Genes are given as human symbols even where the study used another organism, and not in the table's order.

Column: 284_2023_Article_3504.nxml--Code_1
Caption: Healthy branches from **1**  Origin and resistance characteristics of cultivars used in this studyDBELST13T6K3A6A7HGLSZ
Genes (5): ANKRD11, CD1A, KRT3, LIAS, TWF1
